Paper: PMC3698021 (part 1 of 3)
Source: Rummagene, which extracts columns of genes from supplementary tables. Genes are given as human symbols even where the study used another organism, and not in the table's order.

Column: 1476-4598-12-63.pdf-2-Gene_symbol
Genes (37): AGR2, ASPM, BIRC5, BUB1, CCNB2, CDCA2, CDCA8, CENPF, CEP55, CLGN, DLGAP5, FOS, FOSB, FXYD4, HMMR, IGFBP2, KLK8, LAMP3, LCN2, MND1, NDC80, NUF2, OIP5, PBK, PIMREG, PLTP, PRSS1, PRSS2, RAD51, RRM2, SCEL, SPC25, TBC1D4, TK1, TOP2A, TRPV6, UBE2C

Column: 1476-4598-12-63.pdf-4-Gene_name
Genes (42): B3GNT3, CA12, CCL2, COL5A2, COL9A3, COMP, CRLF1, CSN1S1, CXCL14, DLK1, FOLH1, FOLR1, FOXA1, GABRP, GATA3, GLYATL2, GREB1, IGFBP2, KLK8, KRT23, LUM, MLPH, NAT1, NFIB, PIK3R3, PIP, PREX1, ROPN1, ROPN1B, SCGB2A1, SCGB2A2, SERPINA3, SFRP1, SFRP2, SFRP4, SOX8, SPON1, SYT13, TFF1, TFF3, THRSP, TTYH1

Column: 1476-4598-12-63.pdf-9-Gene_symbol
Genes (41): ACAA2, AMACR, ARHGEF4, ASIC1, BCL11A, CASP6, CLYBL, DCK, DLL3, F13A1, F8A1, FAM50B, FBLN1, FN1, H2BC5, ID1, IER3, IGFBP2, KCNN4, KCTD9, KLK8, LMO2, NTSR1, POPDC3, RARRES2, RASD1, RB1, RP2, SMOC2, SOX2, SRPRB, SRSF8, STEAP3, STOX2, SYAP1, TBC1D4, TLR4, TMCC1, TPM1, TPM4, TXNDC17

Column: 1476-4598-12-63.pdf-9-CEACAM19
Genes (6): ALG3, EIF3D, KCNJ14, PUS7, TMX2, ZNF212

Column: 1476-4598-12-63-S3.xls-Sheet1-Unnamed_2
Caption: 4x44K arrays. Comparison of gene expression profiles between IGFBP2 positive and negative tumors revealed **3**  Additional file 3List of Differentially expressed probes between IGFBP2 positive and negative breast tumors  Click here for file
Genes (2084): AASDH, ABAT, ABCA1, ABCC9, ABHD1, ABHD11, ABHD6, ABI3, ABI3BP, ABL2, ABRACL, ABRAXAS1, ABTB2, ACAA2, ACADSB, ACBD5, ACIN1, ACKR3, ACLY, ACOT2, ACTL6A, ACYP1, ACYP2, ADAM22, ADAMTS2, ADAMTS4, ADAMTS6, ADAMTS7, ADAMTSL3, ADAR, ADARB1, ADCY2, ADCY3, ADCY7, ADGRE3, ADGRF1, ADGRF5, ADGRG1, ADHFE1, ADI1, ADIRF, ADPRHL1, ADRA2A, ADRA2B, AEBP1, AFF2, AGAP4, AGFG2, AGGF1, AGPAT1, AGTPBP1, AHNAK, AIF1, AIF1L, AK2, AKAP13, AKAP6, AKAP7, AKIRIN1, ALCAM, ALDH1L1, ALDH4A1, ALG13, ALG14, ALG3, ALK, AMACR, AMD1, AMOTL1, AMPH, ANAPC1, ANK1, ANK2, ANKHD1, ANKIB1, ANKRD10, ANKRD2, ANKRD35, ANKS6, ANLN, ANO1, ANTKMT, ANTXR1, ANTXR2, ANXA9, AP1S1, AP3M1, AP4B1, APBB1IP, APBB2, APC2, APEH, APOB, APOBEC3A, APOC3, APOL1, APPBP2, AQP1, ARB2A, ARCN1, ARFGEF2, ARG1, ARHGAP28, ARHGEF28, ARHGEF4, ARHGEF5, ARHGEF7, ARHGEF9, ARID4B, ARID5B, ARL6IP5, ARL8B, ARMC8, ARMCX6, ARNT, ARPC1A, ASB1, ASB12, ASB3, ASB6, ASB9, ASCC3, ASH2L, ASIC1, ASPH, ASPN, ASXL3, ATAD1, ATAD2, ATAD3B, ATF2, ATF3, ATF6B, ATF7IP2, ATL1, ATM, ATP10A, ATP10D, ATP2B3, ATP4B, ATP5F1E, ATP5ME, ATP6V1E1, ATP6V1E2, AVIL, AZI2, B3GALNT1, B3GALNT2, B3GAT1, B3GNT3, B3GNT5, B4GALT6, BACE1, BAG3, BAGE4, BANP, BARD1, BARHL1, BAX, BAZ1A, BBS12, BCL11A, BCL11B, BCL2L1, BCL2L2, BCL7A, BCL9, BDP1, BECN1, BET1L, BEX3, BEX4, BEX5, BFSP1, BHLHE40, BHMT2, BICRAL, BID, BLNK, BLOC1S6, BLTP1, BMP2K, BMPR2, BNC1, BOD1L1, BOLL, BPI, BPIFB6, BRF2, BRIX1, BRS3, BRWD3, BTG2, BTN3A3, BYSL, C14orf119, C17orf67, C18orf54, C1QB, C1QTNF3, C1QTNF7, C1S, C1orf105, C1orf116, C1orf162, C1orf52, C1orf54, C2, C3, C3AR1, C4B, C5orf24, C6orf120, C6orf15, C9orf40, C9orf72, CA12, CA8, CACNA1C, CACNG4, CACUL1, CALM2, CALML4, CAMK2D, CAMK2N1, CAMKV, CAP2, CAPN15, CAPN9, CARD9, CASP6, CASP7, CASP8AP2, CAST, CATSPERB, CAVIN2, CBR3, CCDC125, CCDC170, CCDC186, CCDC25, CCDC32, CCDC63, CCDC7, CCDC78, CCDC80, CCDC88A, CCDC93, CCL2, CCL3L3, CCL5, CCL8, CCN1, CCN2, CCN5, CCNB1IP1, CCNB2, CCND1, CCNE1, CCNE2, CCNG2, CCNL1, CCNQ, CCR1, CCR5, CCR9, CCT7, CD163, CD1A, CD1E, CD207, CD28, CD300A, CD300LF, CD4, CD52, CD59, CD68, CD69, CD93, CDC16, CDC25C, CDC40, CDC42, CDC42EP1, CDC45, CDCA7, CDCA7L, CDCA8, CDH11, CDH19, CDH4, CDK14, CDKN2A, CDKN2C, CDO1, CDRT4, CDT1, CDV3, CEACAM19, CEBPD, CELF2, CENATAC, CEND1, CENPI, CENPQ, CENPW, CEP112, CEP164, CEP170, CEP290, CEP57L1, CEP70, CEP72, CEP85L, CEP97, CERS6, CFAP20, CFAP95, CFB, CFDP1, CFHR1, CFHR3, CGRRF1, CH25H, CHAC2, CHAF1A, CHAF1B, CHAMP1, CHCHD7, CHIC2, CHKB, CHL1, CHRD, CHRNA6, CHRNB3, CHST15, CHST3, CIAPIN1, CISH, CIT, CKAP5, CLCN7, CLEC14A, CLEC3B, CLIC6, CLP1, CLTCL1, CLU, CLYBL, CMTM5, CNGA1, CNGB1, CNNM1, CNNM2, CNOT1, CNRIP1, CNST, COA6, COBL, COCH, COG6, COL10A1, COL12A1, COL13A1, COL14A1, COL15A1, COL16A1, COL1A2, COL27A1, COL3A1, COL5A2, COL6A1, COL6A3, COL8A1, COL8A2, COL9A1, COL9A3, COMMD5, COMP, COQ3, COQ9, CORO6, COX10, COX11, COX17, COX4I1, COX5A, COX7A2L, CPAP, CPEB2, CPEB4, CRABP2, CRCT1, CREB3L1, CREM, CRIPT, CRISP3, CRISPLD1, CRLF1, CRTC1, CRYBA1, CSF2RA, CSN1S1, CSNK1E, CSNK2A1, CSRNP3, CST3, CSTF2T, CTAGE6, CTCF, CTHRC1, CTNNB1, CTSA, CTSC, CTSK, CTSO, CTSV, CTSZ, CUL4A, CX3CR1, CXCL12, CXCL13, CXCL14, CXorf58, CYB561D2, CYB5A, CYB5B, CYB5R2, CYBB, CYP1A1, CYP20A1, CYP26B1, CYP2F1, CYP3A43, CYP8B1, CYSLTR1, CYSTM1, DAAM1, DAAM2, DAB2IP, DACT1, DAND5, DCAF12, DCAKD, DCANP1, DCBLD2, DCK, DCN, DCPS, DCTPP1, DCUN1D1, DCUN1D2, DDC, DDHD1, DDIT3, DDX10, DDX17, DDX18, DDX24, DDX43, DDX50, DDX6, DENND11, DENND2A, DENND2C, DEPDC1, DEUP1, DGKE, DGKH, DHDDS, DHRS2, DHRSX, DHX57, DHX58, DIAPH3, DIDO1, DIO2, DIRAS1, DISC1, DKK2, DLG3, DLG5, DLGAP4, DLK1, DLL3, DLX4, DMAC1, DMD, DNAH11, DNAJB14, DNAJC14, DNALI1, DNASE1L3, DND1, DNER, DNM1L, DOC2A, DOCK10, DOCK11, DOCK4, DOCK5, DOCK8, DOK2, DPEP2, DPF2, DPH7, DPPA5, DRC9, DSCC1, DST, DTL, DTNA, DTNB, DTX3L, DUS4L, DUSP1, DUSP14, DUSP16, DUSP19, DUSP22, DVL3, DYNC2I1, DYNLT3, EBP, EBPL, ECHDC1, ECI2, ECM2, ECSCR, EDA, EDF1, EDIL3, EEF1D, EFCAB13, EFCAB14, EFEMP1, EFNB1, EGFL6, EGFR, EGR2, EID3, EIF2AK2, EIF2B3, EIF3D, EIF3I, EIF3K, ELAVL1, ELF5, ELL2, ELN, ELOB, EMCN, EMG1, EN1, ENAH, ENPP1, ENTREP1, EP300, EPAS1, EPB41L4B, EPDR1, EPHA7, EPN3, EPSTI1, ERAP2, ERAS, ERC1, ERCC3, ERCC5, ERCC8, ERGIC2, ERICH5, ERMARD, ERVW-1, ESPL1, ESPN, ESR1, ESYT2, ESYT3, ETS2, ETV5, ETV7, EVI2A, EXOC5, EXOC6, EXOSC10, EXOSC6, EXT2, EXTL1, EYA2, EZH2, EZR, F11R, F13A1, F2R, F5, F8A1, FABP5, FAF1, FAHD2A, FAIM, FAM135B, FAM13A, FAM174A, FAM184A, FAM193A, FAM199X, FAM216A, FAM3D, FAM50B, FAM76A, FANCA, FANCC, FANCE, FANCG, FANCI, FANK1, FAP, FAR1, FARP1, FARSB, FAS, FASLG, FASTKD4, FBL, FBLN1, FBLN5, FBN1, FBXL17, FBXO11, FBXO21, FBXO22, FBXO31, FBXO38, FBXO6, FCER1G, FCGR2A, FCGR3A, FERMT1, FERMT3, FETUB, FEZ1, FGD6, FGF18, FGF4, FGFBP3, FGFR1OP2, FHIP2A, FIBP, FIGNL1, FILIP1, FKBP10, FKBP14, FKBP1A, FLI1, FLRT2, FMC1, FMNL2, FMR1, FN1, FN3KRP, FNTA, FOLH1, FOLR1, FOSB, FOSL2, FOXA1, FOXD4, FOXG1, FOXK1, FPR1, FRMD3, FRMD4A, FRMD6, FRS2, FRYL, FSHB, FSTL5, FTCD, FTSJ1, FUT3, FXN, FYB1, FYB2, FYRD1, G2E3, G3BP2, GABPA, GABRA5, GABRG3, GABRP, GABRR1, GADD45A, GADD45B, GALM, GALNT11, GALNT6, GALNT7, GARIN1B, GARNL3, GASK1B, GATA3, GATAD1, GBP3, GBP4, GCC2, GDAP1, GDI2, GGA1, GGTLC2, GID8, GIGYF2, GINS3, GINS4, GIT2, GJA1, GJB2, GJD4, GK, GLE1, GLIS3, GLP1R, GLRX, GLT8D2, GLYATL2, GMNN, GMPPB, GMPR, GNAO1, GNG12, GNG2, GNG7, GNPTAB, GNRHR, GOLGA7, GOLM2, GON4L, GOPC, GPAM, GPD1L, GPKOW, GPN1, GPR34, GPRASP3, GPRC5B, GPSM2, GPT2, GRB10, GREB1, GREM1, GREM2, GRK3, GSK3A, GSK3B, GSTCD, GSTM3, GSTO1, GTF2A1, GTF2F2, GTF3C4, GTF3C5, H2AC17, H2AC18, H2AC20, H2AC25, H2BC11, H2BC5, H3C1, H3C6, H4C7, HACD4, HACE1, HAMP, HAP1, HASPIN, HAUS8, HAVCR2, HBEGF, HDAC5, HDAC9, HDDC2, HEATR5A, HECW2, HELB, HEMK1, HENMT1, HEPN1, HERC5, HGSNAT, HIC2, HIF3A, HIKESHI, HINFP, HINT1, HIP1, HIVEP1, HLA-C, HLA-DMA, HLA-DMB, HLA-DPA1, HLA-DRB1, HLA-DRB5, HLA-G, HLCS, HMCN1, HMGA2, HNRNPA3, HNRNPH1, HORMAD1, HOXA4, HOXA9, HOXD13, HPN, HPX, HRH1, HSD17B11, HSH2D, HSPA12A, HTR5A, HTRA1, HUWE1, IBSP, IBTK, ICA1, ICOS, ICOSLG, ID1, ID2, IDH3B, IER3, IFFO1, IFI16, IFI27, IFI44, IFI44L, IFI6, IFIH1, IFIT1, IFIT2, IFIT3, IFITM2, IFITM3, IFNA8, IFNG, IFT172, IFT81, IGF1, IGF2BP1, IGFBP2, IGFBP5, IGSF11, IKZF1, IL10RA, IL11RA, IL13RA1, IL18, IL1B, IL1R1, IL1RN, IL6ST, IL7, INAVA, INCENP, ING1, ING4, ING5, INHBA, INO80C, INPP4B, INS, INTS7, IPO5, IPO7, IRAK1BP1, IRAK4, IRF2, IRF2BP2, IRF7, IRS2, IRX4, ISG15, ITGA1, ITGA9, ITGAL, ITGAM, ITGAV, ITGAX, ITGB1BP2, ITGB2, ITGBL1, ITIH5, ITM2B, ITM2C, ITPK1, IZUMO2, JAM3, JMJD1C, JOSD1, JRK, JUN, KBTBD12, KBTBD6, KCNC2, KCND2, KCNE4, KCNG3, KCNH6, KCNJ14, KCNJ15, KCNK15, KCNK5, KCNMA1, KCNN4, KCNS3, KCTD12, KCTD14, KCTD9, KDM4A, KHK, KIAA0040, KIAA0930, KIAA2013, KIF16B, KIF20A, KIF23, KIF26A, KIF6, KIFC1, KLF13, KLF17, KLF2, KLF5, KLF7, KLHL18, KLHL2, KLHL3, KLHL40, KLHL5, KLK10, KLK4, KLK8, KLRC4, KMT2C, KNSTRN, KRAS, KRT10, KRT23, KRT9, KRTAP1-3, KRTAP2-4, KRTAP3-3, KRTAP5-8, KSR1, L3MBTL1, LAIR1, LAMA2, LAMP1, LARP4, LARS1, LCA5L, LCE1A, LCOR, LCP2, LETMD1, LGALS1, LGALS14, LGALS8, LGALSL, LGR4, LHFPL6, LHPP, LHX2, LHX9, LIAS, LIG3, LIG4, LILRA6, LILRB2, LIMA1, LIMK1, LIMK2, LIMS1, LIMS3, LIN28B, LIN7B, LIPA, LMAN2L, LMNB2, LMO2, LNPEP, LOC389831, LONRF1, LOX, LOXL1, LPAR6, LPGAT1, LPIN2, LRIG2, LRP5, LRRC15, LRRC17, LRRC19, LRRC20, LRRC46, LRRC55, LRRC8D, LRRFIP1, LRRTM3, LSM1, LSM7, LUC7L2, LUM, LUZP4, LY86, LYG2, LYL1, LYPD5, LYSMD1, LYSMD4, LYVE1, LYZL6, LZTS2, MAB21L2, MACF1, MAFB, MAG, MAGEA12, MAGEA2B, MAGEA4, MAGEA6, MAGEA8, MAGEB3, MAGEB6, MAGI1, MALL, MAML1, MAN1A1, MAN1A2, MAN1C1, MAP3K20, MAP3K8, MAP4K4, MAPK1, MAPRE1, MAPRE2, MARK1, MATN3, MAX, MBNL1, MBP, MCAT, MCL1, MCM2, MCM3, MCM6, MCM7, MCPH1, MDFIC, MDGA1, MDM4, MED10, MED30, MED6, MEF2A, MERTK, MESP1, METRNL, MFAP4, MFAP5, MFF, MFGE8, MGAT3, MIA2, MICOS10, MICU1, MIEF1, MIER1, MIMS2, MINDY2, MITF, MLANA, MLPH, MLX, MMAB, MMP1, MMP11, MMP13, MMP14, MMP19, MMP2, MMP20, MNMIP1, MOCOS, MOG, MORN2, MORN3, MORN5, MOSPD2, MPHOSPH8, MPP7, MPPED2, MRE11, MREG, MRGPRX1, MRGPRX3, MRPL30, MRPL43, MS4A14, MS4A4A, MS4A6A, MS4A7, MSH2, MSH3, MSH6, MSI2, MSMO1, MSR1, MSS51, MSX1, MTA2, MTBP, MTCH2, MTCP1, MTMR12, MTURN, MX1, MX2, MXD3, MXRA5, MYBL1, MYO19, MYO1F, MYO1G, MYO3B, MYO6, MYOF, MYOM2, N4BP2, N4BP2L1, NAA30, NAAA, NAIP, NAP1L5, NAPG, NAT1, NAT10, NAV1, NCAM1, NCAPH, NCBP1, NCEH1, NCF1, NCOA3, NDN, NDRG2, NDUFA1, NDUFA10, NDUFA11, NDUFAF4, NDUFB1, NDUFC1, NDUFC2, NEK1, NEK4, NEO1, NF1, NFE2L2, NFIB, NFYB, NFYC, NID2, NIN, NIPAL3, NIPBL, NIPSNAP3B, NKX3-2, NLRP10, NLRP3, NLRX1, NMB, NME5, NME6, NME8, NMUR1, NNMT, NOD2, NOL10, NOTCH1, NOX4, NPC1, NPEPL1, NPEPPS, NPFFR2, NPR3, NPTX1, NR2C2AP, NR2E1, NR2E3, NR3C1, NR4A1, NR4A2, NR4A3, NRG2, NRP1, NRTN, NSMCE2, NSMCE4A, NSUN6, NT5E, NTAQ1, NTRK2, NTSR1, NUAK1, NUCB2, NUDT1, NUDT16, NUDT21, NUDT9, NUP188, NUP93, NUSAP1, NXPE3, OAS1, OAS2, OASL, OBI1, OBSCN, ODAM, ODF2, ODF2L, OGG1, OGN, OIP5, OLA1, OLFML2B, OLIG2, OLR1, OMD, ONECUT1, OPA1, OPRK1, OR2W3, OR56B1, OR7A5, OR7D4, OTULIN, OXCT1, OXR1, PAFAH1B1, PAFAH1B2, PALM2AKAP2, PALMD, PANK3, PAQR5, PAQR8, PARD3, PARD3B, PARD6G, PARP12, PARP14, PARP8, PARP9, PARVG, PASK, PBLD, PBX4, PCBP2, PCDH17, PCDHB4, PCDHB8, PCDHGA5, PCF11, PCID2, PCM1, PCNT, PCP4, PCSK5, PCYOX1, PDE4B, PDE6H, PDE8B, PDE9A, PDGFRA, PDGFRL, PDK4, PDLIM5, PDPN, PDS5A, PDS5B, PDXK, PDYN, PELI1, PELI2, PER2, PFDN1, PFDN2, PFKP, PGAP4, PGLS, PGR, PHF10, PHF19, PHF2, PHF20, PHF21A, PHF6, PHF8, PHIP, PHLDB2, PHOSPHO2, PIANP, PIAS2, PICALM, PIGR, PIGT, PIGX, PIGY, PIGZ, PIK3R3, PIMREG, PIP, PITPNM2, PKD2, PLA2G12A, PLA2G2A, PLAAT3, PLAU, PLCE1, PLCXD3, PLEK, PLEKHB1, PLEKHG1, PLEKHS1, PLK3, PLVAP, PLXDC2, PLXNA4, PLXNC1, PM20D2, PMS1, PMS2, PNMA1, PNMA3, POFUT1, POGLUT2, POLA1, POLD1, POLD3, POLD4, POLDIP3, POLI, POLR1C, POLR2C, POLR2D, POMP, PON3, POP5, POPDC2, POPDC3, POSTN, POT1, POTEE, PPAN, PPARA, PPFIBP1, PPIAL4A, PPIC, PPIE, PPIP5K2, PPL, PPM1K, PPM1L, PPP1CB, PPP1R9B, PPP2R2B, PPP2R3A, PPP2R3B, PPP2R5D, PPP3CA, PPP3CC, PPP3R2, PPP4R2, PPP6R2, PRAME, PRAMEF2, PRC1, PRDM1, PRDM11, PRDM12, PRDM13, PRDM14, PREX1, PRG4, PRIM2, PRKCZ, PRKD3, PRKG1, PRMT2, PRMT6, PRND, PROCR, PROK1, PROKR1, PROS1, PROSER2, PRPSAP2, PRRG1, PRSS23, PRSS33, PRSS36, PRTN3, PSCA, PSD, PSEN2, PSENEN, PSG1, PSIP1, PSMA3, PSTPIP1, PTAR1, PTDSS1, PTGER4, PTGS2, PTMA, PTP4A2, PTPMT1, PTPN1, PTPN14, PTPN3, PTPN7, PTPRE, PTPRG, PTPRO, PTPRZ1, PTTG1IP, PUF60, PUM2, PURB, PUS1, PUS7, PUS7L, PWP1, PXDN, PYM1, PYROXD2, QDPR, QKI, QSOX2, QTMAN, RAB21, RAB31, RAB39B, RABEP1, RABGAP1L, RACGAP1, RAD51, RAD52, RAD54B, RAD9B, RANBP1, RAP2A, RAPGEF5, RARRES2, RASD1, RASSF4, RASSF8, RB1, RBAK, RBM17, RBM3, RBMX, RBMY1A1, RC3H1, RCAN2, RCC1, RCCD1, RCN2, REEP3, REEP4, REEP5, REG4, RELA, RELCH, REPS1, REST, RET, REV1, RFC4, RFC5, RFTN1, RFX4, RFXAP, RGCC, RGPD5, RGS1, RGS16, RGS4, RHOB, RHOBTB1, RHOBTB3, RHOQ, RIF1, RIGI, RIMS2, RIMS3, RIN2, RIN3, RIOK2, RIPK1, RIPK4, RIPOR1, RIPOR2, RIPPLY3, RMDN1, RMI1, RMND5A, RNASE6, RNASEL, RNF11, RNF170, RNF175, RNF213, RNF38, RNF4, RNF7, RNF8, ROMO1, ROPN1, ROPN1B, ROR1, RORA, RORB, RP2, RP9, RPA2, RPIA, RPL14, RPL17, RPL21, RPL35, RPL39L, RPL5, RPL6, RPL7A, RPRML, RPS10, RPS15, RPS15A, RPS19BP1, RPS26, RPS6KA3, RPS6KC1, RPS7, RPS9, RRM2, RRS1, RSAD2, RSL1D1, RSPO3, RTN4R, RUBCNL, RUFY2, RUFY3, RUNX1T1, RWDD2A, RYBP, S100A11, S100A16, SAFB, SAMD10, SAMD3, SAMD9, SAMD9L, SAMSN1, SAP30BP, SAPCD1, SAR1B, SAYSD1, SCAF11, SCARB1, SCARB2, SCCPDH, SCD, SCFD2, SCGB2A1, SCGB2A2, SCML2, SCN3A, SCOC, SCRN3, SDHAF3, SDR42E1, SDS, SEC23A, SEC24D, SEC31A, SEC63, SELENOH, SELENOM, SELENOV, SELP, SEMA6A, SENP1, SENP2, SEPHS1, SERBP1, SERPINA1, SERPINA3, SERPINB13, SERPINB5, SERPINB6, SERPINE1, SERPINF1, SERPING1, SERTAD1, SERTAD4, SETD7, SEZ6L, SF3A1, SF3B3, SF3B6, SFRP1, SFRP2, SFRP4, SFT2D3, SFTA2, SGCD, SGIP1, SH2B3, SH2D4B, SH3BGRL, SH3BP5, SH3D19, SH3GL3, SH3KBP1, SH3YL1, SHARPIN, SHC1, SHC3, SHMT1, SHROOM2, SIDT1, SIGIRR, SIGLEC1, SIGMAR1, SIL1, SIN3A, SIRPD, SIRPG, SIRT4, SKI, SLC10A3, SLC12A7, SLC16A6, SLC1A1, SLC22A1, SLC22A13, SLC22A15, SLC25A25, SLC25A26, SLC26A1, SLC26A6, SLC27A3, SLC29A3, SLC2A8, SLC35B2, SLC35E1, SLC35F2, SLC35F3, SLC36A1, SLC38A3, SLC38A5, SLC39A14, SLC41A3, SLC43A1, SLC44A2, SLC4A10, SLC67A1, SLC6A11, SLC6A13, SLC6A15, SLC6A17, SLC6A6, SLC71A2, SLC7A7, SLC7A8, SLC8A1, SLC9D1, SLCO2B1, SLF2, SLFN5, SLIT3, SLITRK4, SLK, SLX1A, SLX4, SMAD5, SMAD7, SMARCA5, SMC3, SMC6, SMIM3, SMOC2, SMOX, SMTNL2, SMU1, SMYD4, SNRNP27, SNRNP40, SNTB1, SNU13, SNX16, SNX25, SNX3, SNX7, SNX9, SOCS3, SON, SORBS1, SOX10, SOX2, SOX4, SOX8, SP100, SP110, SP140, SP5, SP8, SPACA4, SPAG9, SPATA13, SPATA20, SPATA46, SPATA9, SPDL1, SPECC1, SPIN2B, SPIN3, SPO11, SPON1, SPOP, SPRY1, SPSB1, SPSB2, SPTB, SPTLC1, SPTSSA, SRARP, SRF, SRGAP2, SRP72, SRPRB, SRRM1, SRSF3, SRSF4, SRSF8, SRXN1, SSPN, SSRP1, SSTR2, ST3GAL5, ST6GAL2, ST7L, ST8SIA5, STARD7, STAT3, STC2, STEAP3, STK24, STK38, STOML1, STOML2, STOX2, STPG1, STRBP, STRN3, STT3A, STX6, STXBP5, STXBP5L, SULF2, SULT1B1, SUMO3, SUPT16H, SURF2, SVBP, SYAP1, SYNC, SYNE1, SYNJ2, SYNJ2BP, SYNPO2, SYT13, SYT9, SYTL2, SYVN1, TACC1, TAF1, TAF10, TAF15, TAF2, TAF5L, TAF9, TAFA2, TAPBP, TARS2, TAS1R1, TAS2R42, TAS2R46, TASL, TBC1D14, TBC1D4, TBC1D9, TBL1X, TBL1XR1, TBL1Y, TBX15, TCEAL6, TCEANC2, TCF19, TCF25, TCIM, TCIRG1, TEAD1, TEK, TEKT4, TENT5C, TESK2, TET2, TEX15, TEX261, TFAP2C, TFDP1, TFDP3, TFF1, TFF3, TGFBR2, THADA, THBD, THBS2, THEM4, THRAP3, THRSP, THSD1, TICRR, TIE1, TIGD7, TIMMDC1, TIMP2, TLK2, TLN2, TLR2, TLR4, TLR7, TM4SF20, TM6SF1, TMCC1, TMEM108, TMEM109, TMEM140, TMEM144, TMEM167B, TMEM184C, TMEM200A, TMEM237, TMEM25, TMEM44, TMEM71, TMEM74, TMEM97, TMEM98, TMPRSS2, TMPRSS5, TMTC3, TMX2, TMX4, TNFAIP3, TNFAIP6, TNFRSF10A, TNFRSF10D, TNFRSF11B, TNFRSF14, TNFRSF19, TNFRSF1A, TNFRSF21, TNFSF10, TNKS, TNNT3, TNRC6B, TNS1, TOMM22, TOP1MT, TOR1A, TOR3A, TP53BP2, TP53INP2, TPBG, TPD52L3, TPK1, TPM1, TPM4, TPP2, TRAF1, TRAF3IP3, TRDMT1, TRIM2, TRIM22, TRIM23, TRIM29, TRIM3, TRIM34, TRIM5, TRIM51, TRIM9, TRIO, TRIP12, TRIP13, TRMO, TRPC3, TRPC5, TRPC6, TRPS1, TSKU, TSLIG1, TSN, TSNAX, TSPAN15, TSPAN33, TTC3, TTC32, TTC39A, TTC39C, TTK, TTLL12, TTLL5, TTYH1, TUB, TUBA1C, TUBAL3, TUBGCP3, TUFT1, TUSC2, TUT4, TXLNA, TXLNG, TXNDC17, TYW3, U2AF1, UBA6, UBALD2, UBE2D3, UBE2E1, UBE2L3, UBE2W, UBL3, UBR1, UBTD1, UBXN4, UFC1, UGT8, UMODL1, UNC45A, UNG, UPF3A, USH2A, USP10, USP13, USP30, USP39, USP6NL, UTP14A, UTP25, UTP4, UTS2R, VAMP4, VANGL1, VASP, VAV1, VAV3, VEGFA, VKORC1, VMP1, VPS13C, VPS41, VPS4B, VPS54, VWF, VXN, WASHC2C, WASHC4, WDFY3, WDR4, WDR53, WDR7, WDR77, WDR88, WFS1, WHAMM, WHR1, WNT10A, WNT2, WRNIP1, XAF1, XBP1, XG, XIAP, XK, XPA, XPO1, XRCC6, YAF2, YIPF4, YIPF5, YLPM1, YTHDC2, ZBED1, ZBTB41, ZBTB46, ZBTB49, ZBTB5, ZC3H11A, ZC3H6, ZC3H8, ZC3HC1, ZC4H2, ZCCHC13, ZCCHC2, ZCCHC4, ZCCHC7, ZDHHC13, ZDHHC23, ZEB1, ZFAND1, ZFAND5, ZFC3H1, ZFP36, ZFP41, ZFPM2, ZFTRAF1, ZFX, ZHX1, ZKSCAN2, ZMIZ1, ZMYM2, ZMYND11, ZNF107, ZNF114, ZNF143, ZNF212, ZNF214, ZNF215, ZNF234, ZNF250, ZNF26, ZNF304, ZNF311, ZNF365, ZNF367, ZNF37A, ZNF408, ZNF423, ZNF426, ZNF445, ZNF461, ZNF462, ZNF516, ZNF536, ZNF567, ZNF582, ZNF625, ZNF652, ZNF654, ZNF658, ZNF679, ZNF69, ZNF7, ZNF708, ZNF714, ZNF77, ZNF85, ZNRF1, ZSCAN25, ZSCAN4
